Paper: PMC6204660
Source: Rummagene, which extracts columns of genes from supplementary tables. Genes are given as human symbols even where the study used another organism, and not in the table's order.

Column: CPB-19-604.nxml--Unnamed_0
Caption: **1**  Preclinical targets of therapeutic saRNAs in human cancers and renal diseaseCDH1CDKN1A (p21)VEGFPGR (PR)MVPKLF4C/EBPαPAWRNKX3-1HIC-1NISTP53VHLTRPV5
Genes (10): CDH1, KLF4, MVP, NKX3-1, PAWR, SLC5A5, TP53, TRPV5, VEGFA, VHL
